Paper: PMC3583463
Gene lists read by software from the paper's tables and supplementary files (Rummagene). Names were converted to human gene symbols, whatever the organism studied; row order is not kept.

Column: 573.nxml--Gene
Caption: primer per 50 μL of reaction, with each reaction performed in triplicate. Primer sequences (**Table 2**)  Primers used to measure histone mRNA levelsHTA1HTA2HTB1HTB2HHT1HHT2HHF1HHF2ACT1
Genes (6): ABCC8, ACVRL1, CD1A, ENG, KCNJ11, TRAF3IP2
